Paper: PMC7979515
Source: Rummagene, which extracts columns of genes from supplementary tables. Genes are given as human symbols even where the study used another organism, and not in the table's order.

Column: NIHMS1668459-supplement-1668459_Supp_Tab2.xlsx-Table_S2-Supplementary_Table_2_Differential_human_gene_expression_in_the_human_lungs_of_SARS-CoV-2_infected_LoMs
Caption: We performed RNA-sequencing analysis of human lung tissues collected from animals **2**
Genes (1077): SHFL, PCDHGB3, CNTN6, ZMYND15, MST1R, NAT8, IGFLR1, NABP1, ASPG, VAMP5, TIMM10, MUC21, SECTM1, ORM2, CSAG3, DDX60, IFIT2, RUNX3, PLA1A, MYD88, NKAIN4, ANXA3, STEAP1, IFI30, LTF, PATL2, MYH10, TRIM69, DUSP5, CYBC1, ASPHD1, FRAS1, SLC26A9, MATN3, ST6GALNAC5, UBD, IFNB1, ICOSLG, PI16, CFH, ACOT7, SLC6A9, ADHFE1, SIRPB1, ETV7, S100P, BBC3, SQOR, HOXA5, EBI3, NGFR, RND1, COL4A6, XBP1, TUBB8B, FOSL1, AADAC, TNFRSF12A, GLIPR2, HMOX1, SLCO5A1, APOL3, NOCT, FKBP11, MMP7, GAP43, FFAR3, KIF12, UCP1, GIMAP1-GIMAP5, SRM, CLDN22, GRIK4, NTNG2, SCN1A, XAGE1A, NR4A3, MTERF2, LRG1, OSMR, TYMP, MT2A, KIF5C, DNPEP, LHFPL3, AGTRAP, TAF4B, CSF3R, A4GALT, CACNA1I, PDCD1, ZCCHC2, TSPAN33, COL27A1, CADM3, CCL3, CALCA, CFB, GRIP2, CACNA1A, ISG15, SERPINA1, HLA-DOB, GMPR, SLC25A22, CXCL1, NFKBIA, IFNL2, CTSG, CEACAM6, CDK18, MMP3, LYPD1, CXCL10, CHI3L1, GCM1, SLC25A28, SLC8A2, ECEL1, ETV5, SERPINA3, LSR, SPHKAP, DHX37, PCOLCE2, SLC6A20, CCDC194, MT1M, CARNS1, ABCA3, LOC124900467, PCBP3, SPTBN5, HLA-A, TRIM56, IL23A, GPA33, CNP, GBP7, TMEM62, GABRP, ARHGAP26, PCP4, GLRX, RRP9, MCUB, CLUL1, IPO4, HERC5, PKP1, PLPPR5, SOCS1, APLNR, BAG1, CXCL9, ZNF593, MVP, DEFB4A, EMP3, TMSB15B, PRSS2, MX1, DHCR24, RPL22L1, BRIP1, DTX3L, R3HDM4, BHLHE40, BST2, FBXO6, ITLN2, TUBA1C, TTC39B, PNPT1, OAS3, NUPR1, HM13, TMEM191B, IFITM1, IL17C, RSPO2, TGFBI, ANKRD18B, RNF19B, CXCL17, RHBDL2, CLEC5A, POU5F1, LGALS3BP, C1R, RHOBTB2, CIITA, MMP13, TBC1D3H, CYSLTR1, GADD45B, PUS1, PCDH17, PTP4A3, SOCS2, CTNNA3, ACHE, PHF11, CLMP, IFI35, IFIT1, SERTM1, ADAR, ORM1, INSM1, F3, SLCO4A1, C4B, FHDC1, COXFA4L3, SERPINB13, GFAP, SHH, CCN4, STAT2, MTHFS, HLA-E, RIPK2, SERTM2, SPN, RIPOR3, SMIM43, CACNG8, CXCL8, NECTIN2, RNF213, SEMA6B, LYSMD2, FAM20A, CAPN6, TRIM45, ECE2, BDKRB1, RIGI, STAT5A, SAA1, CIMAP1B, PLEKHG7, PLEKHF1, STING1, B3GALT2, SACK1A, GPRIN1, CCL8, UBE2L6, SFRP5, SP100, CXCL11, PGCKA1, KLHDC7B, POPDC2, ACTC1, APOC2, PCDHA6, MYBPC2, ACKR4, STAP2, CCL7, PTPRCAP, NAPA, WT1, TMPRSS3, GJD2, SAA2, RET, ADAMTS5, PDE1B, GJA5, OASL, CHI3L2, FLT3LG, PSMB3, PPM1K, SNX11, LAMA1, STC2, GPRASP2, SPINK5, CD38, DYNC1I1, OR2I1, HERC6, SP110, TBC1D3G, SDSL, KRT6B, EGR1, CCL4, FOXQ1, CA12, IFI44, MUC13, MUC1, NMI, TMEM140, CHRDL2, ICAM4, TLDC2, CD40, GCNT3, ANKRD1, TAPBP, PI3, IGFBP6, PSMB8, PIGR, NFE2L3, TMPRSS4, CD177, ADM2, EDN3, TMEM106A, BCAT1, WNT7A, FCMR, ELOVL7, CYP39A1, CALHM6, SSTR2, RUFY4, TMEM219, FZD2, ENTREP2, TICAM1, IL27, LRRN3, CHRNA2, LGALS9, FAM174C, FAM167B, KLHL13, IL2RB, GCH1, RHOH, TAP1, EIF2AK2, CHODL, PI4K2B, AOX1, CXCL6, FADS2, STEAP2, MRI1, IL18BP, FOXA3, BHLHE22, ZNF593OS, RSAD2, HPSE, GDPD5, PARP14, SMIM10L2A, KCNQ3, TDRD7, SH3GL3, MT1G, TRADD, HOXA2, ALDH1A3, RANGAP1, ACSL1, CD274, CSAG1, VSIG4, CP, PPM1J, BOLL, OSGIN1, IL33R, CEACAM1, EXOC3L4, ITPKC, NPPC, SH3BP1, STARD5, RGS16, CERK, PML, PARP12, GBP2, ARHGEF38, NTRK3, NKX3-1, S100A11, PLAAT4, IFI16, TMEM176A, TBX15, OVCH1, PRELID1, DHX58, HMGA1, TREX1, IL22RA1, GPX2, COL26A1, FERMT1, BATF3, ZFP36, TNF, ENTPD3, ZNFX1, TTC38, TNFSF14, PLAUR, IDO1, RHOV, NCOA7, TIMP1, CYP1A2, CLDN23, THOC6, NFATC3, WFDC2, STEAP3, STAP1, ELOVL3, OGFR, KRT8, RAB27B, MEGF11, GFPT2, ALDH1A2, ZNF770, CYP2J2, COL13A1, SQSTM1, OMG, RBP7, RRP12, SFN, ATRIP, PRMT2IP, MSX1, DRAP1, SULT1E1, CLDN1, BCL3, PDGFRL, JAML, MAST4, EPSTI1, ATP5MF-PTCD1, PCDHGB5, ACSL4, EGF, TRAPPC3L, KIF21B, TRIM47, USP18, SLFN12L, CBR3, PAOX, ISG20, ADAM28, GLP1R, PLAAT2, ADAM8, EIF5A, MTFP1, FRMPD4, TMEM35A, IL4I1, SLC46A2, PTGER4, C8A, IFIT3, IL24, C11orf96, LRRN1, PRRG3, CST7, NECTIN1, BATF2, ST14, SFRP1, TCIM, TOP1, SLC52A2, PCDHB7, NOD2, DEPP1, WDR4, FATE1, STOML1, CACNA1S, C1orf198, DUSP8, SLC22A31, IL15RA, TAPBPL, CHIT1, KANK4, FUT6, ANXA8L1, SOCS3, SYT2, NFKBIE, NAPSA, MICALL2, PLEK2, GEM, JADE2, PLAC8, IER3, KRT40, MMP9, SERPING1, MICB, XAGE1B, PSMB9, KCNH2, HBD, ACY3, IFI6, SLCO2B1, MTCL2, MAFF, PPAN, HLA-B, PLXDC2, SLC24A4, CMPK2, IKZF3, TNFAIP2, PARP9, TNIP1, DPP3, ALOX5AP, ADAP1, KLF16, CCR9, ATF5, CSF1, ADAMTS4, PPP1R3C, GPM6A, FYB1, FRMD1, CNTN2, CCL5, PPP1R15A, GZMA, ALKAL1, P2RX2, RPS26, PSME1, EVA1C, PRKG2, MANBA, KLF6, C2CD4A, BMAL2, PCK2, FFAR2, TNFRSF18, SLC5A2, NNMT, MRPL12, TRAM1L1, AGRN, ATP1A2, CLEC2B, PDZK1IP1, ATP8A2, APOLD1, COL17A1, PLEKHN1, PTGES, PCDHGA9, TRAF2, AIFM2, CNDP2, PLA2G3, VGLL3, EGR4, SLAMF7, VMO1, HPSE2, TNFRSF10A, FLVCR2, TNR, THEMIS2, IER2, MTURN, ERAP2, CSRNP1, COLEC10, LBP, CSF3, FOSL2, NLRC5, CH25H, RSPO4, ALPL, SPSB1, MUC4, KCNK15, IRF4, TCF21, RASAL1, RGS1, C10orf90, CREB3L1, ACE2, APOL2, KRT6A, TRIM38, SELE, CYP24A1, PYCARD, RELB, HLA-G, PCDHB3, SUSD3, SGPP2, SHISA5, PPIB, RTP4, MTHFD2, IFNL1, CD7, INSL3, EHD3, GSDMC, GRWD1, ANXA2R, RBCK1, PSD2, VWC2, PSMA6, FRMD5, MUC5AC, CORO2B, TINCR, SDF2L1, CSF2RA, P2RY13, MSC, FGG, BAZ1A, PIM3, PLA2G4C, NRXN3, ABCD1, IFNE, MRPL17, DAB2IP, SLC41A2, GPD1, CORO6, GYPE, FGA, IFITM3, CX3CL1, RAMACL, PMAIP1, HSH2D, DIO3, MMP1, ZNF541, MYCBP2, EVI2B, SPACA4, PTX3, IRF7, XAF1, CCDC71L, P2RY6, RASGRP1, PSMB10, KRTAP5-1, PTK2B, REEP1, TBX1, RNF31, MAPK4, BCL2L14, KCNE4, BTN3A3, KLK10, MCEMP1, SLC7A5, TCN2, IL6, CEBPB, ADGRF1, LY96, MAB21L2, LAG3, TRIM22, FLOT1, KRT81, HK2, SAMHD1, PLCB2, GTPBP1, CTNND2, BMP3, SPOCK2, PPIF, SAMD9L, SLFN5, KCND3, CDH16, RABAC1, RHBDF2, PPFIA4, TRIM26, TNNI1, TET1, C4A, CD69, ASS1, SELENOM, NOG, APOBEC3F, SLC27A6, KIAA1755, ANGPT4, AP5B1, ZNF185, BCL2L15, HES4, NT5C3A, SLC6A14, DLX3, ALOX5, PRKD2, ATF3, UBE2QL1, CR1L, LCK, ANGPTL4, PCDHB6, VSIG10L, SLC5A5, ODAM, MYRF, JAK2, CCL13, BIRC3, CLDN19, GADD45G, POGLUT2, OPN3, NME1, MRPL14, OAS2, IFITM2, MRAP2, CCL20, APOBEC3A, GSTO1, DDX60L, SLITRK5, PTPN20, TUBB3, HESX1, C1QTNF1, GBP1, SELPLG, OAS1, DUSP2, CARD16, EFNA4-EFNA3, MSRB1, C1S, GPC2, PARP10, TRIM31, GBP4, VSNL1, SIDT1, NAP1L3, SFTPA2, STAC, CEBPD, CAV3, VCAM1, NME2, TRIM21, DUOXA1, TNFSF10, TAP2, KRT17, HLA-F, C1orf53, RAB24, BCHE, KRT18, CLDN10, CKMT1B, HOXA6, LGI4, PLA2G2A, MAD2L2, PSME2, MGAT3, CASP1, LBH, MAP3K6, MT1X, MFSD2A, SHISA2, FHL3, GSG1, TNIP3, GTPBP2, NDUFA9, GREB1L, HLA-C, DCLRE1C, IRF9, BATF, ILDR2, LAP3, CCL21, MYO1G, TMEM208, DGLUCY, FOS, RMI2, FGFR2, CASS4, KIRREL3, SCN2B, OPTN, ACKR1, CYP1B1, IFI27, STAT1, IFIH1, TNFRSF6B, SP140L, SLC1A4, KCTD15, THBS1, ADAMDEC1, BPIFA1, VEGFD, SERPIND1, ZC3H12A, RAMP1, DMBT1, BTN3A2, CACNA1D, CARD11, TNFRSF9, TGM1, RTKN2, PTGS2, GNA15, NREP, OVOL1, SLC1A1, FXYD3, LRRC52, APOL6, SBK1, APOBEC3G, JAK3, PLSCR1, FABP4, H1-4, ZBP1, WNT6, LRRC36, PERM1, TRIM25, TNFRSF1A, TRANK1, CATSPERB, SCTR, ZC3HAV1, CCDC200, MYC, CYP27B1, IFIT5, SEMA4B, RGS7BP, MXRA5, TMEM266, MX2, HP, SDC2, LYPD5, CPVL, MFSD12, TRAFD1, FOSB, RASL11B, BRCA2, IL15, ANKRD12, IL32, C2CD4B, UGT3A2, HSPA6, TMEM171, RCOR2, PLEKHA4, LGALS9B, TENT5A, AWAT2, PRSS35, TMEM229B, MLKL, SLC6A4, CSPG5, LRRC17, GBP3, KCNA1, PIK3AP1, ENTREP1, PRG4, SLCO1A2, SLC1A2, ARID5A, MEX3B, CDC42EP2, SERTAD1, MSMB, KRT75, LIF, PFKP, DUOX1, LCN2, CXCL2, PCDHGB7, FFAR4, MTSS1, UBA7, GBP6, PLD4, HERC3, IL1RN, BARX1, SBNO2, WARS1, TRIM14, PHLDA2, IFI44L, IRF1, HOXA3, SPRED3, IL1R2, DOK6, HTATIP2, GGT5, TMEM178A, APOL4, GABRB2, PCARE, CD163L1, TMEFF2, LILRB4, UGT2B4, GPR34, RASD1, STRA6, OSM, CD48, APOBEC3D, CHAC1, CXCL3, CBLC, AGTR2, LY6E, HELZ2, ARL14, SACK1G, MT1E, NALCN, IKBKE, SERPINE1, EMB, MPEG1, MOV10, CILP, CSF1R, NFKBIB, ACOD1, GDF10, DSC3, APOBEC3B, TGIF2-RAB5IF, DYNLT1, COL1A1, NFKB2, GFRA2, KRT13, SAA2-SAA4, SAMD9, ATP10B, TMEM268, HAPLN3, HMX1, IRAK2, CXCL16, CCL2, HSD11B1, TMC5, PGF, IFNL3, TBC1D24, OR52N4, CXCR3, SHISA3, RBM11, SCD5, NR4A1, TRIL, DOK7, UBALD2, CMTR1, ALOX15B, RAET1L, APOL1, IGFBP3, LRRN4, SERPINF2, CDH15, MRC1, UNC93B1, SLC15A3, MUC3A, TLR3, GLT8D2, SCN1B, NXF3, AIM2, GRINA, PCDHAC1, NAMPT, TNFAIP3, CCL19, PAPPA, MMP10, PRR15, ATP10A, TCIRG1, JUNB, UMODL1, NEURL3, MAF, CLEC4G, CTSE, COL4A4, TRAPPC5, ELF3, GIMAP5, GSDMD, ANOS1, CCL11, KRT15, C3, PLA2G4F, DUSP23, LRP2, FAM107A, ELFN2, ABAT, B2M, CEACAM8, PSORS1C1, CTAG2, LAD1, NSG1, KLK7, SMTNL1, TNFSF13B

Column: NIHMS1668459-supplement-1668459_Supp_Tab2.xlsx-Table_S2-Unnamed_1
Caption: We performed RNA-sequencing analysis of human lung tissues collected from animals **2**
Genes (1082): GBP7, MMP13, DCLRE1C, SP100, NAP1L3, LBH, MTHFD2, IFIT1, GPC2, NOG, SFRP1, SERTAD1, JAML, TAP2, NSG1, KCNK15, TMEM219, LGALS9B, EMB, F3, VSIG4, CACNA1A, CYBC1, GRIK4, TIMP1, CATSPERB, MUC13, SLC1A4, PLA2G2A, IRF4, JAK3, NNMT, CSAG1, CFB, MAP3K6, PGF, ENTPD3, R3HDM4, CMPK2, COL17A1, MRC1, LAP3, KIF21B, KIAA1755, ACKR1, SFTPA2, LCK, NUPR1, HM13, NME2, APOBEC3F, RAB24, IRAK2, CXCL9, PERM1, IL18BP, PCOLCE2, IFI35, TNIP3, CLDN10, ANKRD18B, ANXA3, CERK, MAD2L2, CASS4, HERC3, GSG1, ACOD1, SH3GL3, SPOCK2, TRIM69, MANBA, MYO1G, GRINA, FRMD5, LRRN3, SCN1B, CD7, PCP4, HOXA2, IRF7, KIRREL3, IFI30, KLK7, VCAM1, TBC1D3H, RPL22L1, PRKG2, PLA2G3, VMO1, RANGAP1, MCUB, RHBDL2, TENT5A, TUBA1C, MTCL2, PML, CSAG3, PTPRCAP, USP18, TRAPPC5, CR1L, GADD45G, FAM174C, CCL20, PCDHGA9, BHLHE40, CMTR1, NCOR2, FERMT1, HES4, SIRPB1, TBX15, MTURN, CYP39A1, OVCH1, NME1, BCAT1, HLA-G, CXCL3, ATRIP, GABRP, ISG20, SLAMF7, SHISA2, GCNT3, PTK2B, GLIPR2, CACNA1D, IFIT3, COXFA4L3, ZNFX1, BOLL, OASL, PCDHGB7, UBE2QL1, GIMAP5, RGS16, ABCA3, VEGFD, CREB3L1, SACK1A, TMEM191B, TNNI1, IFIH1, PLA1A, LRP2, PLEKHN1, P2RY13, OVOL1, SLC5A2, ETV5, ERAP2, SRM, GFRA2, PAPPA, COL4A4, RPS26, MEGF11, CXCL11, TINCR, ECEL1, NR4A3, PCDHB6, RUFY4, MRI1, CSF1R, RASL11B, ABAT, TNR, ARL14, FFAR3, MLKL, OSMR, STOML1, CYP1B1, LGALS3BP, TMC5, STAT2, HK2, MAST4, MMP1, CSF3R, PCDHB3, MYRF, CDK18, EIF2AK2, SLC24A4, PSME2, BARX1, FGA, CTSE, SAMD9, PTPN20, NALCN, DDX60, PCDHGB5, WT1, BTN3A2, MAPK4, FRMPD4, ODAM, NAMPT, CXCL10, NDUFA9, XAGE1A, SACK1G, TSPAN33, TMEFF2, PPIF, ETV7, CARNS1, CHRDL2, NT5C3A, MAB21L2, CD38, CNTN2, FATE1, MUC4, IFI6, OAS1, HTATIP2, PRR15, WNT6, IFI27, ITLN2, SDF2L1, TNFAIP3, SLC1A2, MFSD12, HOXA3, MSRB1, UBALD2, TBC1D3G, PAOX, CYP24A1, GAP43, SELE, SQOR, C1orf198, ORM2, RMI2, OSM, UBD, RGS7BP, CYP2J2, KCND3, TNFSF10, COL27A1, KRT13, TMEM171, ZNF593, ANKRD12, C8A, C1S, XBP1, PDZK1IP1, SP140L, SLC15A3, DEPP1, PLXDC2, MYCBP2, NFKBIB, MXRA5, HAPLN3, DSC3, PCDHB7, KCNA1, PIGR, SBK1, TOP1, ATF3, ADHFE1, ADAMDEC1, HMOX1, LAMA1, CASP1, MT2A, PIK3AP1, SERPINE1, SLCO4A1, FOXA3, SHFL, IL23A, ANOS1, CALCA, CXCL1, IL2RB, LYSMD2, GPRIN1, DHX37, POU5F1, FOXQ1, KRT8, IER2, IER3, DTX3L, MAF, RAMACL, NOCT, LYPD1, SLC7A5, MTFP1, TAP1, CBR3, MRPL17, RAMP1, ACTC1, CBLC, PTGES, PRRG3, NFE2L3, KRT75, OMG, RHBDF2, IL22RA1, IFI44, IL24, RND1, FGFR2, SIDT1, KRT81, NTRK3, PLPPR5, ALDH1A3, ZNF185, PCDHA6, S100A11, ALDH1A2, TGM1, A4GALT, UBE2L6, PLCB2, CYP1A2, CD40, LGI4, PLSCR1, HMGA1, JADE2, CIMAP1B, DUSP8, SSTR2, PLD4, WNT7A, TLR3, ANXA8L1, PIM3, BIRC3, APOL1, IFNL2, CCL21, PI4K2B, CEACAM1, FLT3LG, UNC93B1, MT1M, SERTM1, SH3BP1, PUS1, NTNG2, SERPINA3, PCDHGB3, ANGPTL4, CLEC2B, SLC27A6, TRANK1, OAS3, EXOC3L4, POPDC2, IL15, IFNL1, SPACA4, CARD11, PRSS2, IL32, ZCCHC2, APOLD1, B3GALT2, H2AC18, NFATC3, ST6GALNAC5, DMBT1, MICB, MMP7, GFPT2, ACY3, SERTM2, TNFAIP2, PSMB3, EMP3, ATP5MF-PTCD1, FAM107A, RHOBTB2, PHLDA2, PDE1B, SLC25A28, ADAMTS4, TTC39B, BBC3, MTHFS, PTGER4, NCOA7, ENTREP1, MRPL14, CXCL17, PTX3, GBP4, OSGIN1, OR52N4, CHIT1, PLA2G4F, PARP14, SAA2, AADAC, NFKBIE, AOX1, UBA7, SHH, ACOT7, CAV3, TRIM38, MMP23B, SUSD3, SCN1A, PSORS1C1, ANXA2R, CSPG5, RASGRP1, BDKRB1, TNFSF14, INSM1, APOBEC3G, IFI16, PSMA6, WDR4, SGPP2, CYP27B1, SQSTM1, CEBPB, RNF213, BPIFA1, RCOR2, TRAPPC3L, CLMP, PPP1R15A, PRG4, ADAP1, HPSE2, TREX1, ILDR2, NEURL3, TMEM178A, KLF16, PCDHAC1, LSR, RSAD2, KIF5C, MMP3, CD163L1, ADAM28, LRRC52, IL1RN, HOXA6, SLC41A2, OR2I1, MSMB, ARID5A, SERPINB13, PARP10, BAZ1A, RSPO4, LRRN1, MRPL12, NKX3-1, TMEM266, ELOVL7, TRAF2, SNX11, C2CD4B, RAB27B, FOSL1, SLC6A20, HOXA5, SLFN12L, DLX3, AGTRAP, AIFM2, UMODL1, BHLHE22, FAM167B, CCL4, PLEKHA4, CNDP2, GDPD5, COL4A6, LYPD5, CTSG, KCNE4, SERPINA1, DOK7, ZBP1, PTP4A3, KLF6, SP110, BMP3, MAFF, NLRC5, EGR4, SFRP5, CHRNA2, SLC6A9, PSD2, SLCO1A2, GLT8D2, PKP1, SLC22A31, THEMIS2, CCL8, EDN3, MT1G, CXCL2, IGFBP3, PLAUR, DDX60L, SEMA4B, HERC5, ABCD1, CNTN6, GYPE, LRG1, ATF5, RELB, NECTIN1, IL4I1, TRIM21, GDF10, RNF19B, CEACAM8, IKBKE, CALHM6, TCF21, LTF, ASPHD1, AGRN, DUSP5, MUC3A, CHAC1, PLEK2, CHI3L1, SELENOM, ACSL1, VSIG10L, POGLUT2, WARS1, CTNND2, CHI3L2, IPO4, KLHDC7B, TRADD, SMIM10L2A, PSMB9, MMP10, MYD88, ELOVL3, MPEG1, NMI, GJD2, C1QTNF1, CLDN23, GIMAP1-GIMAP5, TRIM25, TUBB3, SCN2B, IL27, IFNL3, TNFRSF10A, DYNLT1, OGFR, FGG, TMEM106A, LIF, ICAM4, HSH2D, COLEC10, CDC42EP2, STING1, EVI2B, CTAG2, GGT5, NKAIN4, IL33R, SBNO2, SOD2, C3, ZC3H12A, PLEKHF1, GFAP, FLVCR2, IDO1, IFNB1, CD177, CLEC4G, FABP4, TICAM1, GMPR, CLDN19, COL1A1, STRA6, CADM3, JUNB, MATN3, PPFIA4, PTGS2, RUNX3, HLA-A, IFI44L, HLA-F, PCDH17, SPN, EHD3, TNFRSF6B, LILRB4, GSDMD, SOCS2, HFE, CD69, FFAR2, COL26A1, LBP, C1R, LRRN4, CPVL, KCNH2, RASD1, HP, MGAT3, MYC, APOL6, PI16, NAPA, SERPIND1, HLA-DOB, TMEM229B, ADAM8, TRIM14, HLA-E, RSPO2, PINX1, DUOX1, CCL5, LY96, SPSB1, CCL19, CHODL, DUSP2, STEAP1, PMAIP1, FRAS1, IFITM1, DIO3, ALPL, MCEMP1, VWC2, TRIM56, CP, PSMB10, TUBB8B, HLA-B, FLOT1, STC2, H1-4, CEACAM6, MRAP2, ISG15, PLEKHG7, UGT3A2, TRIM31, PSME1, ITPKC, PLAC8, FZD2, RET, CLEC5A, PDCD1, TET1, SPINK5, HBD, IL1R2, LRRC17, SCD5, VAMP5, KCNQ3, SLC6A14, IGFBP6, NFKB2, NREP, CD48, GCH1, MX1, TMEM208, STEAP3, IFITM3, PPM1J, MVP, PLA2G4C, CSRNP1, SAMD9L, SOCS3, GTPBP1, KRTAP5-1, ENTREP2, GEM, LAG3, TRAM1L1, MTERF2, DRAP1, CCL7, PRKD2, DPP3, TNIP1, KRT6B, ARHGEF38, FRMD1, TCIRG1, CKMT1B, GNA15, GPD1, TYMP, BMAL2, SAA2-SAA4, KCTD15, HSPA6, PRMT2IP, MX2, C4A, HERC6, PCK2, IFIT5, CCL3, APOC2, PPIB, UCP1, PGCKA1, RHOV, SERPINF2, CA12, FBXO6, SPHKAP, RTKN2, IGFLR1, CST7, FOS, ASPG, KRT15, KRT6A, RIPK2, GJA5, BCL2L15, S100P, GPX2, ALOX5, KRT17, TMEM62, CDH16, TLDC2, SPTBN5, FKBP11, AP5B1, APOBEC3A, TAPBPL, TGIF2-RAB5IF, CTNNA3, C11orf96, FUT6, PCARE, SELPLG, IFIT2, DGLUCY, ZC3HAV1, AIM2, MST1R, P2RX2, TNFRSF9, BATF2, MYBPC2, SHISA3, FHL3, IRF1, TRIM26, CFH, NRXN3, MUC1, INSL3, DHCR24, ST14, BATF, BAG1, AWAT2, H2AC19, TRIM47, IRF9, STAT5A, CIITA, FCMR, IFITM2, SLC52A2, DEFB4A, KANK4, GLP1R, SFN, SCTR, CXCL16, PHF11, GPRASP2, SYT2, SMTNL1, P2RY6, TMEM35A, PDGFRL, FYB1, XAF1, RGS1, CNP, APOBEC3B, SLC6A4, GPM6A, PI3, CLDN22, SOCS1, TMSB15B, GPA33, SEMA6B, C2CD4A, GCM1, GZMA, BST2, NGFR, GSTO1, PCBP3, BRCA2, FFAR4, SAA1, REEP1, SPRED3, CEBPD, APOL2, PLAAT4, TMEM176A, MFSD2A, CSF2RA, DNPEP, STEAP2, CCN4, ACSL4, TRIL, PYCARD, OPN3, CH25H, C1orf53, CCL11, JAK2, RBM11, SLC26A9, PRSS35, GBP3, TCIM, SHISA5, HPSE, NOD2, RAET1L, ADAR, MYH10, BRIP1, MSX1, STAP1, FADS2, ARHGAP26, LGALS9, DAB2IP, STAP2, OAS2, CSF1, C4B, TMPRSS3, TAPBP, GSDMC, IL17C, TNFSF13B, ATP1A2, ALOX5AP, FOSL2, PSMB8, RIGI, MT1E, CX3CL1, GRIP2, KIF12, CACNG8, LY6E, ACE2, APOBEC3D, TMEM268, TRAFD1, GABRB2, ASS1, RIPOR3, BTN3A3, SDC2, GTPBP2, PARP12, MOV10, MT1X, TIMM10, APOL4, IKZF3, RTP4, ANKRD1, HMX1, STARD5, CDH15, SLC25A22, ZNF770, SLFN5, SLC5A5, CLDN1, EBI3, NR4A1, PNPT1, SERPING1, CLUL1, ECE2, ELF3, TRIM22, MTSS1, DUSP23, PRELID1, ORM1, CCDC71L, RBP7, TBC1D24, NECTIN2, SMIM43, NXF3, CCDC200, ATP10B, SLC1A1, B2M, UGT2B4, CCL13, ALKAL1, CACNA1S, APOL3, TNFRSF12A, C10orf90, EVA1C, ADAMTS5, SAMHD1, CORO2B, ADM2, WFDC2, TTC38, TAF4B, RNF31, FXYD3, SLC8A2, KRT18, PARP9, MUC21, DUOXA1, KLHL13, TMPRSS4, FOSB, IFNE, ATP8A2, EPSTI1, STAC, HSD11B1, GLRX, ACHE, ACKR4, BCL3, MSC, ICOSLG, LRRC36, CCDC194, ANGPT4, TDRD7, BCHE, GBP1, HELZ2, HESX1, SLITRK5, NFKBIA, MEX3B, CAPN6, TGFBI, SLCO2B1, NPPC, GRWD1, LHFPL3, CORO6, APLNR, VGLL3, PPP1R3C, EGF, TRIM45, DYNC1I1, IL15RA, SLCO5A1, CYSLTR1, STAT1, LCN2, TNFRSF1A, ZMYND15, CXCL6, ZNF541, TBX1, XAGE1B, CD274, KRT40, GBP6, CSF3, COL13A1, VSNL1, THOC6, EIF5A, CTAGE8, DOK6, CACNA1I, TCN2, TMEM140, PPAN, DHX58, CXCL8, THBS1, TNFRSF18, GBP2, CXCR3, FAM20A, RRP9, RABAC1, SULT1E1, SDSL, GPR34, CARD16, SECTM1, PFKP, ELFN2, GREB1L, CCL2, TNF, RBCK1, IL6, NAT8, AGTR2, BATF3, GADD45B, KLK10, EGR1, HLA-C, RHOH, PATL2, MUC5AC, PLAAT2, OPTN, ALOX15B, MICALL2, CILP, ATP10A, ZFP36, BCL2L14, LAD1, MMP9, FHDC1, RRP12, PPM1K, ADGRF1, SLC46A2, RASAL1, CCR9, NABP1, NAPSA

Column: nihms-1668459.nxml--Unnamed_0
Caption: TNF, CXCL9 persisted for up to 14 days post-infection (last time analyzed) (Fig. 3c,d, **Extended Data Table 5**)  Human interferon and cytokine genes upregulated during SARS-CoV-2 infectionInterferon genesISG15OASLMX2IFITM1MX1OAS1IFIT2IFIT3OAS3Cytokine genesCXCL11CCL7CXCL9CXCL8CXCL2CCL8CCL5IL6IL27CXCL3IL17CTNF
Genes (21): ISG15, IFIT2, CCL5, OAS1, IL6, MX1, CXCL2, CXCL11, IL27, CXCL8, TNF, CCL7, MX2, OASL, IFIT3, IL17C, CCL8, CXCL9, CXCL3, IFITM1, OAS3
